Paper: PMC6072537
Gene lists read by software from the paper's tables and supplementary files (Rummagene). Names were converted to human gene symbols, whatever the organism studied; row order is not kept.

Column: supp_RA118.000767_137078_1_supp_132598_p87lqq.xlsx-Table_S2C-Unnamed_1
Caption: Supplemental Data
Genes (128): BLVRB PPIH OVCA2 ARF4 PMVK ERI3 RPL36AL CZIB CA2 CRIP1 TCEAL3 UBE2L3 ENSA PTP4A1 ARF6 GMFB DPM3 BRK1 UFC1 TAGLN MYDGF ITGA11 FABP5 RAB31 ATP5IF1 MUC16 RPS25 SUMO2 GRB2 DAG1 YKT6 BUD23 ENG SH3BGRL NEDD8 RPL29 FKBP1A ABRACL COA4 EML4 CXCR4 LGALS3 TBCA EIF1 ARPP19 SBDS PHPT1 TAGLN2 LASP1 ACYP1 EBP CYP51A1 PTMA RPL15 TTC39C ATP5MG UFM1 ISG15 CKS2 CKS1B LZIC NUDT2 CSTB UBE2M CSRP2 FADD PIN4 MRC2 STRN4 TAX1BP3 CRIP2 FN3K RTCA TIGAR MOB1A ACP1 ATXN2 BANF1 TXN TMPO PLXNA1 NUDCD2 RFK SH3BGRL3 PROCR COTL1 UBE2T UBE2D2 NEK9 CFL2 SNX12 EFHD2 EML2 ARL3 RDH11 POLR2H BOLA2 MTPN GLRX ADI1 NTMT1 DAP KIF23 UBE2V1 LYPLA2 DHFR CCDC25 ELP5 EDF1 PPIA CMBL VASN SNX3 HLA-A CLTA MGMT UBE2E1 TXNDC17 PITPNB CBR1 SLC7A6 PEBP1 MEMO1 AK1 CSRP1 DBI BST2 RPL28

Column: supp_RA118.000767_137078_1_supp_132584_p87jy8.docx-0-Targeted_Protein
Caption: Supplemental Data
Genes (9): PPIA GAPDH PHPT1 PCBP1 UBE2I TXN UBE2N CSTB UBE2K

Column: supp_RA118.000767_137078_1_supp_132593_p87lqq.xlsx-Table_S1-Unnamed_1
Caption: Supplemental Data
Genes (1822): AKR1C2 EIF4G1 PSMD3 STAT3 OSGEP HNRNPDL SUB1 CDC123 SPTBN2 FLII AP3B1 HSD17B12 PCBP2 COMMD10 COPZ1 TEAD1 SCP2 MDC1 SRSF1 SEC11A PRMT5 RPSA RHOT2 RTCB MARCKS UBE2Z FLOT2 PPL RPL4 PSMC4 DTYMK RPL29 RAB8A ARF1 EEF1G RPL22 MIA2 VPS26A TTN RBMX PRKAR2A MRPL50 XRN2 GPI DYNC1LI1 EXOSC7 RCN1 CTNNA1 ILF2 PRDX1 DDX18 LMAN2 CCNT1 LZIC FXR1 TUBB3 MYO1C CPSF6 RANBP1 S100A13 PHGDH SEC24C DFFA MCMBP CSDE1 KPNA2 PSMD1 EEF1B2 ACTR2 ESYT2 SRSF11 PPP3CA VPS18 GNL1 PTGES2 PIGS AHCYL1 ACAT2 NDUFS8 DRG2 RPLP1 ZNG1A NHP2 PRKCSH SERPINB6 DNAJA1 THOC6 SLC25A1 EIF2S1 SUPT16H ERP44 FUS STUB1 MCM6 OTUB1 ALDOA CAPZA2 MYCBP GTPBP1 EPB41L1 UBXN7 RPS19 HADHB DPP3 P4HA2 SF3B4 RAB5B NDUFV2 PCBP1 MTHFD1 EBNA1BP2 RSL1D1 RECQL H2BC13 MEPCE TSR1 MAPK1 TMCO1 TELO2 USP7 GLS RPL34 LAP3 CMPK1 ACP1 CAB39 TPM4 KTN1 ESD PPP1R12A HNRNPL H1-4 SF3B2 IARS2 LDHB DHX16 STOML2 EIF6 AGL DHX9 FARSB GEMIN5 IGF2BP1 COX5B PDCD6IP ENAH PTMS ANP32A SRSF3 SLC2A1 DHX15 CLTC HDAC2 EPPK1 CTNNA2 LSM8 TSN RPN1 PGK1 GCLC SEC23IP KLC1 SEC63 RPRD2 MED1 BCL2L13 GET3 BPNT1 LMO7 AAAS PDIA6 B4GALT1 PPIH COPS8 SMC2 PAFAH1B3 SEL1L PLIN3 RAB31 RPS14 SF3B5 RPS12 DDX39A BSG TRMT1 COPG1 RBM3 RIC8A PDLIM7 HSPB1 AQR SNU13 BCLAF1 MDH2 IMMT CAPN1 RALY CAPZB TARS1 HPRT1 ITGA3 ACADVL IVD BCAT2 SLC1A5 PRPS1 NDUFA10 PSMA7 HPCAL1 SERBP1 ECHS1 MDH1 EIF3L PFKP BAG6 PDCD4 SRRM2 RO60 NUP50 PRPF38B SAMM50 KHSRP PFDN2 SRSF5 EPRS1 CCDC50 MAT2A DR1 RPS28 NDUFB9 SCRN3 LARP1 HADHA CAPZA1 RPS11 RBM8A CRYZ EXOSC2 ACTN1 ALDH3A1 SCO1 ANXA6 DYNC1LI2 CELF1 FARSA YLPM1 LPCAT1 PSMB6 MAP4 COPS3 PLOD3 PPP1CA RPS6 CTBP1 HNRNPK TRIP10 COMMD9 LGALS1 SH3GLB2 GSR FDPS PABPC4 SLC25A24 GOLPH3 PALLD SEC23A G3BP1 BCR TMEM43 HMGB1 RPL30 SPTAN1 LSM2 RPS27 NARS1 HSPA8 UROD ASS1 BAX RPL13 KIF5B TIMCC IPO8 SFPQ VARS1 TOX4 CYCS VCL IPO11 LETM1 PPP2R5E RAB14 AIMP1 RAB11B CDC23 MCM7 PON2 LRP1 TXNDC5 IRF2BP2 HTATSF1 DLST MFAP1 PDXK PHB1 WDR43 ZFR NSUN5 MRPS27 RPS7 RPL18A PKM SLC25A12 PRPSAP2 RPL31 SUMO4 DIAPH1 IKBKG CYB5R3 NCKAP1 SF1 RACK1 XPO1 WBP11 ARHGEF1 RRBP1 NDUFA8 ERO1A POLR1B CNN3 ELOC LRRFIP1 WASL SEC24B S100A16 TOP1 FUBP1 SWAP70 YWHAE PRP4K RFC5 PSMD9 ACTN4 HSPA1B MAPRE1 ATP1B3 S100A10 ABCC1 ATXN2L STOM ATL3 HNRNPU NCDN CPT1A VAPB PDCL3 GALNT1 ECPAS G6PD TLN1 PNN SRPRB HECTD1 PC GLYR1 YBX1 AP2A1 TPD52L2 HBS1L OSBPL9 RPL37A GLRX3 NASP EGFR CD2AP UBFD1 HSPA13 EEF1A2 RABGGTB DPP7 AARS1 PYGL TRMT112 CYRIB PICALM FAM162A MAP1B SF3B6 DDX42 LRPPRC RPL35A FAF2 DDX5 UBE2H SOD1 EIF4G2 SLC25A5 TIMM8B RPN2 VAMP7 HNRNPC CUTA TUBA1B SEC61A1 HSP90AA1 BCCIP TXNL1 TUFM DNAAF5 GAPDH PRRC2C DCTN1 DDAH1 OTULIN PDCD11 CAPG RPL14 MPHOSPH10 RAD21 TKT ATP5F1D ADSS2 CLPTM1L MRPL38 GNS TBL3 NAPA FAHD1 PEG10 PCMT1 BLVRB ANXA1 GSTP1 SSB LMNB1 BID SF3A3 PGP PCYOX1 UBE2V2 ATG9A HNRNPA2B1 ADK MRPL17 ERH DLAT SLC16A3 SFN AIFM1 AK2 SAE1 NOL9 ABCF2 TIMM13 PFDN5 DAB2 SERPINB5 SPCS1 NOLC1 DNAJB1 NUP93 PMPCB DARS1 CPNE3 POLDIP2 CAPRIN1 NELFB MAPK14 GTF2I NOP58 NUP62 HEATR3 WDR1 TECR RAC1 CTNND1 SCRIB DIS3 AHSA1 DBN1 UPF1 PFDN6 PDCD5 CNN2 LRPAP1 RAB10 EMD ACTR3 PITRM1 MCM3 SUMO1 DLD GLO1 MRE11 PPIB NDUFA6 CLIP1 APRT PRRC1 DHX30 MT-CO2 SYMPK GDI2 ESYT1 EIF3D ANXA11 MAGED2 CCT2 CD109 NUP98 H2AZ2 HEXA SSBP1 RPLP0 CKAP5 FAM114A1 SUCLG2 CFL1 PSMD12 TIMM50 TXNDC17 RBBP7 EFTUD2 MTHFD2 PLXNB2 TIMM44 BZW2 NCAPG KDM1A RDX RPS4X EMG1 CRTAP FASTKD4 POLD1 GFPT1 GUK1 NQO1 PSME3 MGLL PIR MRPS34 ALPL WDR74 EIF4G3 PYGB MTA2 TBC1D2 MYL1 NAP1L1 OGFR EIF4H TMEM165 TUBB2B ACOT7 MRPL14 NAE1 DDX21 CUL1 OGT PPP2R1A PREP TGFBI DDT TXNDC9 LUC7L3 CHCHD3 RPRD1A CCAR2 BYSL VAPA LAMTOR3 UQCRC1 PDIA4 NAXE STT3B VIM PSMB3 TPR NUP214 SLTM ACO2 INTS13 XRCC6 PPAN GOLGB1 SCLY SHTN1 PAICS GSTK1 NDUFS2 EIF3H RAB2A SLC38A5 RPS17 KRT18 TMX2 MYO1E SRP14 MRPL4 ACSL4 SNRPD3 GIPC1 EIF3C COASY GSPT1 TPP2 ATP5PD HYPK SERPINH1 HGS NUCB1 HSPA5 DDX17 MET SCAMP3 RPL7A PPP2R5D YWHAG AKR1B1 GPD2 HNRNPUL1 STMN1 ELAC2 PTBP1 MSN VPS35 TOR1AIP2 WNK1 ARPC1B UBXN1 IDE PRMT1 WDR36 RPL7 RPS23 GNPDA1 UAP1 USP24 PSMD6 PAK2 INTS3 PRIM2 GRB2 HSPH1 CTTN HTRA1 TWF2 HMBS PSMC2 USP5 PPP1R13L FKBP15 GLUD1 ARPC3 TWF1 WARS1 TUBGCP2 NPM1 ATP5MJ TRMT10C RPL27A CLU RBM15 GAPVD1 GOLT1B IDH1 HSD17B4 MRPL53 NONO SDHA PUS7 RPS3 PPT1 PFDN1 RRP12 NOP56 DBNL RRM1 VDAC2 TJP1 EHD1 RBM25 MRPS35 NNMT PRPF19 PCID2 PPME1 MESD NUDT5 CTPS1 RPS20 ALDH1B1 CAP1 FKBP4 LEO1 GRSF1 GSS CPNE1 FAF1 BAG3 RPL23 CTTNBP2NL RPS21 PRPSAP1 RPL19 HINT1 TCOF1 G3BP2 LIN7C UBA52 ROCK2 COPB1 PMPCA FABP5 RTF1 CYC1 CIAO2B SFXN3 SLC16A1 EZR LONP1 HSP90B1 RAB21 CORO1C SRRM1 IGF2R GOT1 TRAPPC3 DDX6 PTGFRN SLC25A3 UBA1 EWSR1 BKGD IGBP1 NDUFAF4 TNPO3 DCPS PFN1 UGP2 DEK NUCLEOLIN EIF3K AKR1A1 RPL10 ILF3 ECE1 MYOF UFM1 RAB5C DNAJC5 OXSR1 HSPA9 SKIC3 COPB2 NUP188 AKR7A2 HMOX1 NUP85 ADAR MCM5 MTDH SYNCRIP DDX39B PPA2 ACTBL2 DERL1 VCP SLC3A2 MTHFD1L DYNLRB1 MSH2 VASP SEC16A ENO2 PCSK9 METTL1 TXLNA SPTBN1 CTSD NUP153 PRDX6 ACAD9 RUVBL2 PSMB1 PA2G4 VBP1 OCIAD1 UTP15 SOD2 CYP51A1 CS NUDC SPAG9 ACBD3 TPM3 DKC1 SNCA PFDN4 CSTB SMARCA4 MKI67 H2AC6 HCFC1 EHD2 FERMT2 MRI1 RPS6KA3 ST13 OAT GSPT2 SET PSMD10 PDHB CAT B4GALT5 PGRMC2 CKB DHX36 OPA1 POLDIP3 PPP1R2B PSME1 SORD COTL1 H1-5 ALDH7A1 MACROH2A1 CDV3 DSTN NRDC THOP1 METAP2 RPL18 KARS1 ARPC2 UCK2 COPS5 RAD50 THOC5 S100A4 ACTL6A ATP5ME MTO1 PFKM SORBS2 MVP STXBP1 RPL12 NIPBL RPL38 SKP1 NIBAN2 CTNNBL1 PEA15 TP53BP1 RPL28 NME2 ECI1 CNPY2 NSF TBCE LPL S100A11 C12orf57 TMSB4X PDLIM1 FOXK1 CARHSP1 NCOA5 GGH TALDO1 ABCF3 GRHPR NTPCR GMPS HTATIP2 SF3A2 TMEM167A CACYBP YARS2 HLA-B CAVIN1 HDGF P4HA1 DNM1L TRNT1 CRIP2 YWHAB RPS9 FIP1L1 MPRIP MT-ATP8 VTA1 H4C1 EBP SNRPF MTPN PES1 ALYREF ATP5MG ZC3HAV1 RPL5 PABPN1 HSDL2 EPHX1 NDUFA5 DPYSL3 GATD3 EIF4E EPB41L2 ASCC3 SYPL1 C1QBP DST PTGR1 SHMT2 TIGAR VPS29 RBBP4 SNTB2 SKIC2 COPS6 SF3B3 VASN FAM120A PSIP1 RPL9 RPUSD2 DYNC1H1 RAI14 MPDU1 DCTN2 APMAP NAPRT SIN3A POLR2B EIF3B PNPT1 TOP2A MTRR ANXA2 CUL4A CKAP4 TRA2A SH2D4A MATR3 PPA1 HYOU1 ATP2A2 ACADM RPL17 DDX46 MTCH2 TIMM8A SPECC1 MOGS LUC7L2 ARHGAP1 PRPF40A PDS5A EIF3M PBK ITGA5 RPL21 FAU ACIN1 CLTA NDRG1 BTF3L4 UBE2O ANAPC7 ITGA2 GART CDKN2A OGDH PSMD8 PGAM1 NIT2 CUL2 UGDH DDX47 LANCL1 RNF213 CALU POLR2G VMA21 SDCBP STRAP ATP6V1A XPO7 JPT1 U2AF2 HSPA4L TTLL12 PPP4R2 ACAA2 SNRPE SMPD4 P3H4 TMEM33 EIF3F TOMM34 SFXN1 HP1BP3 ABCD3 PSMC5 MINPP1 ANXA4 NCLN AKAP12 CBR1 GCN1 B2M SMC3 LARS1 POLR1C ENSA UFD1 CCT8 ATP5F1A ACSL3 EXOC4 ITPR1 CAST ZC3H4 HNRNPM ARL1 NDUFS3 YARS1 CCDC43 BANF1 COPS2 AIMP2 NPEPPS SNRPA PLD3 ARCN1 PPP1R8 ATIC OLA1 LDHA EIF3G UQCRQ ACOT13 RPL35 CSE1L ADGRG1 RPP30 PSMD4 FSCN1 NEDD8 PGD PRKDC YWHAQ MCCC2 ATP5PO DCTPP1 SCFD1 MRPL12 SSRP1 SLC25A6 NHERF1 MANF TES IDI1 RPL7L1 GNL2 RPL15 RRP15 TTC1 ARHGDIA GRPEL1 RPS3A NNT IGF2BP3 FLNB EEA1 PAF1 EIF3E NACA SEC24D HUWE1 HNRNPR HSP90AB1 AK6 THRAP3 ERAP1 UBE2N AP3D1 RPL10A PRPF4 INPPL1 IMPDH2 RPS15 RPL24 NSUN2 RNF20 UFSP2 DIABLO ETFA CAND1 FANCI DDX19A SNX12 EIF3J FAM50A SLC25A13 TAGLN CMSS1 SEC31A PGM1 RCC1 HPDL NDUFS1 RPP25L ERGIC1 SAFB LIMCH1 IARS1 NUDCD3 COMT GBF1 OSBP SMC4 BAG2 ADH5 AGPS PLOD1 H2BC26 TMSB10 ETFB LGALS3 UMPS PSMB5 GFUS TPM1 CLINT1 TCP1 CDC73 PYCR1 ELOA PCK2 PLRG1 TYMS LSS P3H3 PSMA6 NOP16 HNRNPF SPR TIAL1 THOC2 IL18 BLVRA DPY30 PWP2 ACAT1 CRK EDIL3 RAVER1 PSMD2 AAR2 PTPN11 NDUFB10 UGGT1 PPP2R2A HNRNPH1 BZW1 TMOD3 ATP5F1C PPIA HMGB3 LAMP2 SEH1L PIP4K2C LSM4 OSBPL8 DRAP1 DAP3 UNC13D GBE1 PABPC1 L1CAM GIGYF2 DBI P3H1 TUBB4A KCTD12 PACSIN2 MCM4 USO1 PAPSS1 NCBP1 SARNP AP1M1 ENO3 NELFA PHPT1 CNDP2 FH SRP72 SLC7A5 XPOT FUBP3 ATP5PB MACF1 KATNAL2 UTP18 HMOX2 LARS2 HEXB UBE2I MRPL49 TRA2B GNL3 NUP43 ZC3H15 RPA1 PSME2 FADS2 NAMPT DDX50 SF3A1 SLC12A2 NDUFB1 CCT3 POP1 RPS26 EIF2S2 COX5A SMARCC1 TPBG DDRGK1 PARVA ME1 RBM4 TNPO1 NUP155 CLUH HK1 CCDC86 ARL3 SLC25A11 PHB2 SEC22B PEBP1 TBCA GSTM3 NDUFA13 KYNU KPNB1 STXBP3 UQCRC2 ACO1 FKBP10 HSPA6 UQCRB CCDC47 RPL8 ATP5F1B TBCD MYL12A SLC35E1 PIGT TKFC LTA4H NUP160 ERP29 NME1 TXN ATAD3A CBX3 DAG1 LAMTOR1 PPAT PHAX ARHGAP17 MMS19 NUP88 HINT2 EXOSC6 SH3GL1 LYPLA1 MIF STK24 MRPL11 WDR18 IDH3A SNAP29 ASPH PSMC3 BROX CNOT12 BCAP31 UBQLN1 RAD23B TPT1 HIBADH USP10 SRRT UBAP2L HACL2 RBM39 PLAA ACTR1A PSMA3 PAPSS2 MCAM IMPDH1 DDX1 STAT1 CHD4 PSAT1 NCAPD2 OCIAD2 NOL10 CTSC LAGE3 NPLOC4 HNRNPD MYL6 EIF3A GSTM1 NAA25 SRSF2 PRDX3 RPL26 UCHL5 MRPS23 LYAR RUVBL1 PDHA1 TMEM14C CAVIN3 RPL3 SART1 CSTF2 PARK7 LGALS3BP HSD17B10 CPS1 FBL EML4 GNPNAT1 UBE2L3 CARS2 RPS29 CD44 DHCR7 MTREX PSMC6 SCRN1 RPS24 RAB7A DYNLL1 CPSF3 UQCRFS1 RTRAF FAH BAZ1B NOB1 SNX2 RNPS1 TUBB4B COPA NUP210 LMNB2 PELP1 TAGLN2 SMC1A LRRC59 ABCE1 ALDH9A1 PRPS2 API5 INF2 IK RPF2 GPS1 SMCHD1 IDH3B ETF1 RPS16 CDK4 PYM1 NEXN PNP ACOX1 PLOD2 ATP5MK PPM1G TUBA4A STIP1 RTN4 RPL23A SLC1A4 MEMO1 SNX5 PCNP TRMT6 SH3BGRL WIPF1 PGRMC1 RPL27 TOR1B RAP1GDS1 UCHL3 CHORDC1 PALM2AKAP2 HEATR1 TRIP13 CLPX NSFL1C NOC2L DNAJA3 GNAS EFHD2 TXNDC12 SRSF7 HADH ATP5PF PSMB8 XPO5 SERPINB1 RRP8 PLEC RAN GANAB SUGT1 P4HB ILK HMGCS1 UTP4 ZMPSTE24 PTPA NUMA1 HSPE1 EIF4B FKBP1A TPD52 CAD NUCB2 HDDC2 CLIC1 APEH NCEH1 RPS13 EIF2S3 LRRC47 PRDX5 ACTG1 PDLIM5 PLS3 RPA2 MTAP PRDX4 IPO7 ITGB1 MRPS22 PFAS UBA2 DNM2 UTP14A PXDN RSU1 NAT10 LAMP1 PRR3 NIF3L1 SRP68 EIF2A DSG2 ARPC5 LMNA H3C15 MRPS9 NAP1L4 IPO9 ITGAV ACACA TRIP12 H1-2 VDAC3 SCPEP1 ELOB NDUFAF2 ZYX CYFIP1 SF3B1 AP1G1 NMT1 HNRNPAB TOMM22 EEF2 CCT4 RANBP3 SELENBP1 TUBG2 PSMA4 NUP205 ATXN10 LASP1 MYG1 FLNA CANX PAFAH1B1 TGM2 DNAJA2 U2SURP MDN1 CCT6A CSNK2A1 CCT5 ATP1B1 SRSF6 AP2B1 EIF2B1 OXCT1 NPTN PAFAH1B2 VDAC1 PSMG1 HNRNPA1 PSMD14 RPLP2 MYDGF NOP2 CAPN2 YWHAZ RPL6 CDK1 HNRNPH3 DNAJC7 RPS2 RPP40 SND1 NDUFA9 RAB1B RANGAP1 PSMD7 ECHDC1 TCERG1 YTHDF2 CDC37 UBQLN2 COPS4 RPS25 INIP PRPF8 SEPHS1 EEF1E1 SCAF8 ADSL KPNA3 GFM1 CARS1 PRDX2 ARPC4 HAT1 DYNC1I2 DDX24 AK4 ABCF1 PMM2 FEN1 PDAP1 ATP6V1G1 GPKOW PDIA3 SBDS EIF5 PDCD6 JUP RBM14 CALD1 HAGH POFUT1 ELAVL1 CFL2 TARDBP PSMA1 EIF1AX AIFM2 FASN AKR1C1 YBX3 TMX1 SRM SNRPA1 PYCR2 DBT USP15 PSMD11 KPNA6 ZPR1 RPL13A HNRNPUL2 HSPA4 RPS10 VAT1 DDOST PLCB3 NELFE ATP1A1 CALM1 NUP133 UBR4 TUBB6 CLIC4 POR NAA50 ENO1 GEMIN6 PTRH2 DDX27 IPO4 PRKAR1A HARS1 ADRM1 SKIC8 EIF3I NUDT21 PIN1 MYH14 GMPPA TUBB RBM28 PARP1 SLIRP TOR1AIP1 RCC2 TMPO MRPL19 PUF60 UNC45A DAD1 UBA6 GALNT2 EIF4A1 NANS BIN1 COPE SNX1 EMC1 IPO5 USP8 DPYSL2 BOLA2 INTS14 CAPNS1 TXNRD1 TBL1XR1 COX4I1 MT-ATP6 RPS15A GSTO1 TCEA1 MRTO4 SDHAF2 AAMP TOMM40 SMARCA5 SRPRA HDLBP NCAPH PPP1CB UTP20 TMED10 PSMD13 GPN1 YWHAH RTN3 SSR4 HSPD1 EXOSC4 SNRNP70 UBE4B SUMF1 PCNA ARPC5L EIF4A3 LMAN1 EDF1 SNRPB2 ANXA7 RPS8 ANP32E NOC4L ARID1A SSR1 NAA15 MCTS1 ASNS ACLY PSMA2 AHNAK ANXA5 GTF2F1 GNAI3 MCM2 DDX20 BTF3 PDCD10 NDRG3 SACM1L ATP6V1E1 TPI1 ATP5MF EIF5A APEX1 CALR MGST1 GOT2 UBE2M BLMH RBM10 CIAPIN1 LYRM7 FKBP3 HGH1 DARS2 PPP2CA PSMB4 AK1 TOMM70 CCT7 UBE2K PSMA5 RPS5 PDE4D PPP2R5C WDR12 PTMA NDUFAB1 DUT POLA1 PODXL RAE1 ATP6V1B2 NAA10 PSPH SQSTM1 MYH9 ALDH18A1 TFRC SNRPN NEK7 MYBBP1A ECH1 ME2 HMGA1 BASP1 SLX9 TRAP1 AHCY PTRHD1 ALDOC IQGAP1 ANP32B TRIP6 HIBCH LPP ANXA3 DNAJC10 S100A6 SRP9 EEF1D DNMT1 HMGB2 HNRNPA0 SMU1 SNRPD2 RARS1 NLN SDHB PDXDC1 TM9SF2 RANBP2 MIX23 PEPD BRIX1 TRIM28 COLGALT1 KGD4 RPS18 PSMD5 PRPF31 ARF4 CNOT1 CPSF7 PLA2G4A SNRPD1 CYB5B USP14 SNRNP200 NPM3 PDE3A DDB1 PSMC1 XRCC5 HNRNPA3 CDC42 EIF5B AHNAK2 TMED9 GOLGA2 U2AF1 AKR1C3 TFG DDX3X SUCLG1 ALDH3A2 SRI PSMB2 SLC4A1AP GTF3C4 UQCR10 APIP RPL11 ISY1
